Gene lists read by software from the paper's tables and supplementary files (Rummagene). Names were converted to human gene symbols, whatever the organism studied; row order is not kept.

Genes (9): HOXC4 KAZN LAMA4 PCBP3 RGS12 RHOJ ST3GAL4 TNXB WNT5B
Column: v1.xml-Table_2-Gene_2

Genes (19): CAMTA1 CAST CMSS1 CSGALNACT1 ETV6 FILIP1L FOXP1 GSE1 KAZN MAD1L1 MCF2L NEDD4L NHSL1 PLEKHA7 POLR1C PTPRN2 RAD51B RANBP2 RCAN1
Column: v1.xml-Table_4-Gene

Genes (21): ACACA ASPRV1 CACNA1C DDR1 DLGAP2 FNDC3B GPHN IGF1R LHFPL2 LPP MAML3 MICAL2 NAV2 NCOR2 PDE4D PRDM16 SEPTIN9 TRIM39 TRIM39-RPP21 VTI1A ZFHX3
Column: v1.xml-Table_4-Gene_1

Genes (17): ABLIM1 BAHCC1 MRTFA MTMR11 NOL4L NOS1AP PACSIN2 PARD3 PIP5K1B PLPP3 PTPRJ RAP1GAP2 RBPJ RIN2 RPTOR SOX5 XYLT1
Column: v1.xml-Table_4-Gene_2

Paper: PMC12640631
